Paper: PMC11974095
Source: Rummagene, which extracts columns of genes from supplementary tables. Genes are given as human symbols even where the study used another organism, and not in the table's order.

Column: 13059_2025_3553_MOESM1_ESM.pdf-2-S14
Genes (16): FAU, HTR1E, RPS15, RPS16, RPS17, RPS18, RPS19, RPS20, RPS21, RPS23, RPS24, RPS25, RPS26, RPS27, RPS28, RPS29
